Paper: PMC12883356
Gene lists read by software from the paper's tables and supplementary files (Rummagene). Names were converted to human gene symbols, whatever the organism studied; row order is not kept.

Column: Table1.docx-0-Gene_symbol
Genes (477): ABHD14B, ABRACL, ACAD8, ACHE, ACKR1, ACOT7, ACTA1, ADAM15, ADD1, ADD2, ADH1A, ADH1B, ADH4, ADSL, AEBP1, AGTRAP, AHSP, AIDA, AK1, AKR1A1, ALDH18A1, ALDOA, ANG, ANGPTL1, ANGPTL4, ANGPTL6, ANKRD2, ANKS1A, API5, APOL2, APOL3, ARFGEF1, ARHGAP25, ARL6IP4, ARPC1A, ARPC5L, ARR3, ATG4B, ATL1, ATP13A1, ATXN10, AUP1, BAIAP3, BANK1, BAX, BCLAF1, BIN1, BLVRB, BMP1, BPIFB1, C19orf12, C1QTNF3, CA1, CACNA2D1, CAMK2A, CAMK2D, CAPNS1, CAPRIN1, CARHSP1, CASP6, CBL, CBX1, CCDC126, CCL14, CCL16, CCL18, CCL24, CCM2, CCN5, CD59, CDH13, CDH2, CDH6, CEMIP, CEP131, CFD, CFHR2, CFHR3, CHAD, CHGA, CHID1, CHKB, CHORDC1, CHST14, CHST7, CIAPIN1, CIDEB, CILP, CLEC3B, CLU, CMPK2, CMTM3, CNDP1, CNOT1, CNRIP1, COL15A1, COL18A1, COL1A2, COLEC10, COLEC11, COMMD3, COMMD5, COPB1, COQ9, COX16, COX20, CRIP1, CRIP2, CRTAC1, CRYAB, CSNK1A1, CST3, CTSH, CTSS, CXCL10, CXCL11, CXCL13, CXCL2, CYTL1, DCPH1, DDI2, DDX46, DDX60, DEFB1, DEK, DENND4C, DENR, DKC1, DLG1, DLGAP4, DMKN, DNAJA4, DNAJB1, DNAJB4, DNAJC2, DNASE1L3, DNM1, DNPEP, DRAP1, DSC3, DUSP23, ECI1, ECRG4, EHD1, EHHADH, EIF4B, EIF5A, ELN, EML2, EPB41, EPB42, EPPK1, EPX, ERMP1, ETF1, ETHE1, F11, F5, F7, F8, F8A3, FABP1, FAF1, FAH, FAM180A, FAT1, FBLN7, FBXO7, FCN3, FETUB, FGL1, FKBP15, FLNC, FLOT1, FRG1, FRMD8, FTCD, FUBP1, FUNDC1, GABARAPL2, GAL, GAL3ST4, GALNT16, GART, GBF1, GBP2, GCDH, GCG, GKN2, GLRX5, GLTPD2, GMIP, GNL1, GNLY, GNPTG, GPCPD1, GPLD1, GPR108, GPR15LG, GSS, GSTM2, GSTT1, GYPC, GZMK, HAGH, HAMP, HCLS1, HDGFL2, HEBP1, HLA-C, HLA-DRB1, HMBS, HMGB1, HNRNPA3, HPS1, HRC, HRG, HSPB7, HSPH1, HTRA1, HYCC1, IER5, IFI27, IFI6, IFIT1, IGF2, IGF2BP3, IGFBP4, IGFBP5, IGFBP6, IGFBP7, INHBC, INHBE, INPP4B, INPP5B, IRF9, ISG15, ISG20, KCNK6, KEL, KIF15, KLHDC4, KLK14, KTN1, L3HYPDH, LANCL2, LAP3, LECT2, LEP, LFNG, LIPC, LNPEP, LOXL1, LRPPRC, LRRC59, LUC7L2, MAN1A2, MAP1A, MAT2B, MCCC2, MCTS1, METRNL, MFAP5, MGAT5, MGP, MIA3, MICU2, MIGA2, MKKS, MMGT1, MMP15, MMRN2, MPC2, MRE11, MSLN, MSRA, MT-ND4, MTCH1, MTHFR, MTOR, MX1, MYL4, MYOT, NAP1L4, NARS1, NCKAP1, NDUFB4, NDUFC1, NFKB1, NFU1, NIPSNAP2, NMI, NNMT, NOTUM, NPEPL1, NPNT, NSDHL, NUCB1, NUCKS1, NUDT16, NUMB, OAS2, OAS3, OGA, OLFML1, OLFML3, OSBPL8, OXSR1, P4HA1, PAIP1, PAK1, PBXIP1, PCDH1, PCDH7, PCOLCE, PCOLCE2, PCSK1N, PDHX, PDXDC1, PDXP, PEBP4, PFKM, PHPT1, PI4K2A, PIK3CG, PIK3IP1, PIK3R1, PIK3R4, PIN1, PML, PMPCA, PNPO, PON1, PPCS, PPIL4, PPM1B, PPP1R21, PPP2CB, PRAF2, PRAP1, PRDX2, PRG2, PRG4, PRKAA1, PRKAR2A, PROC, PROS1, PRP4K, PRPS1, PRPSAP1, PRRC1, PRRG3, PRSS50, PSMB10, PSMC4, PTGES2, PTK7, PTN, PTRH2, PXDN, PYCR1, PYGL, QTMAN, RAB11FIP3, RAB12, RAD23B, RAN, RANBP1, RANBP9, RANGAP1, RARRES2, RBM3, REEP4, REG4, RFT1, RIC8A, RIGI, RNASE4, RPAP3, RPS23, RTF1, SAE1, SARS2, SCGB1A1, SCUBE1, SDCBP, SEC14L5, SEC62, SELENOP, SEMA3B, SERPIND1, SERPINE1, SERPINF1, SESTD1, SGTA, SH3BGRL3, SHH, SIGLEC1, SIL1, SLC25A12, SLC27A3, SLC2A1, SLC33A1, SLC75A1, SLPI, SMAD2, SMCR8, SNRPB2, SNX17, SNX18, SNX9, SORL1, SOST, SPATA17, SPG11, SPINK5, SPTLC2, SRRM1, SRRM2, SRSF1, SRSF4, SRSF5, SSB, STAB2, SVEP1, SWAP70, TAC3, TAGLN, TBC1D13, TBL2, TCEA1, TCOF1, TEX2, TFPI, TGFBI, THEM6, THRAP3, TIMM44, TIMP2, TLL2, TMOD1, TNFRSF17, TNNT2, TNXB, TPM2, TRDN, TRIM21, TRIP10, TSC22D1, TTC9C, TTPA, TUBAL3, TUBB6, TUBB8, TXNDC12, U2SURP, UBA2, UBAC2, UBXN4, UGP2, UPF1, USE1, USP4, VBP1, VCL, VGF, VIT, VRK1, VWA5A, WARS1, WASHC3, WASHC5, WDR44, XRN1, YBX3, ZC3H18, ZW10

Column: Table1.docx-1-Gene_symbol
Genes (5): CXCL10, IFIT1, ISG15, MX1, OAS3
